Paper: PMC11310004
Source: Rummagene, which extracts columns of genes from supplementary tables. Genes are given as human symbols even where the study used another organism, and not in the table's order.

Column: fbioe-12-1430235.nxml-TABLE_1-Gene
Genes (18): ACTB AKR1C3 CDH1 COL3A1 EPCAM GAPDH GCM1 HSD17B1 IFNG KRT18 MT-CO1 MT-CO2 NANOG POU5F1 PTGES SOX2 THY1 VIM
